Source: Rummagene, which extracts columns of genes from supplementary tables. Genes are given as human symbols even where the study used another organism, and not in the table's order.

Genes (7): FUT4, CD24, CD44, PROM1, ABCG2, SOX2, OLIG2
Column: WJSC-13-1112.nxml--Unnamed_0
Caption: of cells in brain tumors, several methods of isolating them using specific biomarkers (Table **2**)  Cancer stem cells biomarkers in brain tumorsCD133A2B5CD24Aldehyde dehydrogenase (ALDH)CD15ABCG2NestinSOX2CD44OLIG2

Paper: PMC8422930
